Source: Rummagene, which extracts columns of genes from supplementary tables. Genes are given as human symbols even where the study used another organism, and not in the table's order.

Genes (789): ABHD1 ACOT13 ACR ACRV1 ACSBG2 ACSL1 ACSL5 ACSL6 ACSS2 ACTL7A ACTL7B ACTR2 ACTRT2 ADAM18 ADAM2 ADAM20 ADAM21 ADAM29 ADAM30 ADCY10 ADGRE5 ADTRP AFF1 AHI1 AK6 AKAP1 AKAP14 AKAP19 AKAP3 AKAP4 AKNAD1 ALDH1A1 ANKEF1 ANKRD61 ANO5 AP1S2 APH1B APOBEC4 AQP5 ARHGAP28 ARHGAP35 ARMC3 ARMH1 ARMH2 ASAP2 ASB17 ATP1A4 ATP1B2 ATP6AP1 ATP6AP2 ATP6V1C1 ATP6V1F AXDND1 B4GALT6 BAG1 BAG5 BANF2 BAZ2B BCAP31 BCAS2 BCAS3 BEND4 BOD1L2 BPIFA3 BRME1 BUB1B C10orf62 C10orf67 C11orf71 C11orf97 C12orf42 C14orf39 C16orf82 C18orf63 C19orf18 C1R C1orf141 C1orf185 C1orf21 C20orf141 C20orf144 C2orf92 C3orf22 C3orf38 C4orf17 C5orf22 C6orf52 C8orf48 C9orf153 C9orf57 CA2 CAB39L CABCOCO1 CABS1 CABYR CACNA2D2 CACUL1 CAMK4 CAMLG CAPN11 CAPZA3 CAPZB CAST CATSPER1 CATSPER3 CATSPERD CATSPERE CATSPERT CAVIN3 CBLL2 CBY2 CCDC110 CCDC112 CCDC138 CCDC163 CCDC172 CCDC179 CCDC183 CCDC196 CCDC39 CCDC54 CCDC6 CCDC60 CCDC62 CCDC7 CCDC83 CCDC89 CCDC91 CCDC93 CCER1 CCIN CCNB3 CCNDBP1 CCR4 CDC14A CDC40 CDCA7L CDH2 CDKN3 CENPF CENPN CENPQ CEP295NL CEP57 CERS6 CFAP107 CFAP20DC CFAP210 CFAP276 CFAP61 CFAP96 CFAP97D1 CHP1 CHST14 CIMIP2A CIMIP4 CIMIP6 CLASRP CLMN CLPB CLTCL1 CLU CLXN CMTM1 CMTM2 CNN1 CNN2 COA8 COIL COL17A1 COMMD8 COPS5 COX7B2 CPA5 CPS1 CPXCR1 CRISP2 CRYZ CSNK1G3 CSNK2A2IP CST6 CT83 CTAGE1 CXorf65 CXorf66 CYB5D2 CYLC2 DACH1 DAD1 DAW1 DBF4B DCC DCUN1D1 DDX20 DDX25 DEFB119 DEFB121 DNAAF19 DNAH10 DNAH17 DNAH8 DNAI3 DNAJB1 DNAJC4 DNAJC5B DOC2A DRC2 DRC5 DRC7 DRICH1 DUSP11 DVL1 DYNLRB2 DYNLT2 DYRK3 DYRK4 DZIP1 ECRG4 EEIG2 EFCAB11 EFCAB5 EFHB EHD1 EID1 EIF1AX EIF3F ELAPOR2 ELAVL2 ELOF1 ELOVL4 ELOVL5 EPB41L3 EQTN ERICH2 ERICH6 ERLN ERP44 ESX1 ETDA ETFA EXT2 EYA4 FADS1 FAM133A FAM135B FAM186A FAM193B FAM209A FAM209B FAM228B FAM229B FAM81B FANCE FANK1 FBXO39 FBXO47 FBXW10 FERMT2 FHL5 FKBP7 FLACC1 FNDC11 FNDC8 FREY1 FSAF1 FSCB FTMT GABARAPL2 GADD45B GALNTL5 GAPDHS GARIN1B GARIN2 GARIN3 GARIN4 GARIN5A GARIN6 GCH1 GDF7 GDF9 GDPD4 GGN GIT1 GLRX2 GLUL GNAI1 GNG2 GOLGA6L7 GOLIM4 GPCPD1 GPI GPR85 GPX4 GRIK5 GSG1 GSTK1 GSTO2 GTF2B GTF3A GTPBP8 GTSF1L GYG1 H1-7 H2AP H2BC15 H2BW1 H3-4 HAS3 HBA1 HBA2 HCAR2 HDAC6 HEMGN HERC3 HES1 HESX1 HFE HIP1 HK1 HLA-A HLA-B HLA-C HLA-E HMG20A HMGB4 HNRNPA1 HOATZ HOOK1 HORMAD2 HOXC5 HOXC9 HSF1 HSPB1 ICA1 IGSF11 IL13RA2 IL1RN INCA1 INO80E INPP4B INTS10 IPO8 IQCF1 IQCF2 IQCF3 IQCF5 IQCF6 IQGAP2 IRGC ISG20L2 ITGB1 IZUMO2 IZUMO3 JAKMIP2 KCNA3 KIF15 KIF1A KIF2B KIT KLC4 KLHDC3 KLHL10 KLHL15 L2HGDH L3HYPDH LAMP3 LASP1 LCA5 LCE2A LDHAL6A LDHB LECT2 LELP1 LEMD1 LETM2 LGALS8 LHPP LIN7A LMNB1 LONRF1 LPIN1 LRFN2 LRRC1 LRRC18 LRRC8B LRRC9 LRRD1 LUC7L2 LXN LY6G6F-LY6G6D LY6K LYLDT1 LYPD6B LYZL1 LYZL4 LYZL6 MAGEA10 MAGEB10 MAGEB3 MAGEC1 MAJIN MAK MAN1A1 MAP1S MAP3K5 MAP6 MAPK7 MARCKSL1 MCM5 MCMDC2 MCUR1 MDC1 MEA1 MED14 MED20 MEIOB METAP1 MFF MFN1 MGAT4D MIDEAS MINDY1 MINDY2 MISFA MLH3 MNS1 MORC4 MORN5 MPI MROH2B MRPL27 MRPS15 MS4A14 MS4A5 MS4A6E MSL1 MYG1 MYL6 MYO1B NAA80 NACA2 NCAPG NCKAP1L NCOR2 NDRG1 NDRG3 NEFL NEIL3 NEK5 NFIL3 NFS1 NHERF1 NLRP4 NMT1 NOP56 NR3C2 NRDC NSUN4 NUDT3 NUPR2 OAZ3 ODF1 OLAH OPTN OR3A2 OTUD6A P3H1 P3R3URF PACRG PAFAH1B3 PAGE3 PAGE4 PAQR9 PARD3 PARP12 PARP4 PASD1 PAX6 PBDC1 PCGF6 PDCL2 PDE4DIP PDHA1 PDILT PDP2 PDZD9 PEBP4 PELI2 PEX19 PGAM2 PGAP6 PGK2 PHF6 PHLPP1 PHYH PIP4P1 PIP5K1B PLAAT5 PLAC8L1 PLCZ1 PLK1 PMFBP1 POLR2I POM121L12 POM121L2 POP5 POTEA POU5F2 PP2D1 PPIB PPIP5K2 PPP1CA PPP1R36 PRAF2 PRAP1 PRDM7 PRDM9 PRKAA1 PRKACG PRKD1 PRM1 PRM2 PRM3 PRMT2IP PRR30 PRSS37 PRSS38 PRSS41 PRSS54 PRSS58 PTBP3 PTP4A3 PTPA PTRHD1 QTMAN R3HDM1 RAB12 RAB41 RABIF RAD21L1 RAD51AP2 RAD9B RAI14 RC3H1 RCAN3 REEP6 RETREG1 RFC1 RFESD RGCC RGS22 RGSL1 RHOXF1 RIBC2 RIIAD1 RIOK3 RMDN2 RMND1 RNF133 RNF148 RNF151 RNF212B RNF217 ROPN1B ROPN1L RPGRIP1 RPP38 RPS15A RUNDC3B S100A10 S100A11 S1PR2 SAMD4A SAXO1 SAXO4 SBSN SCG3 SCML1 SCP2D1 SDC2 SDHAF3 SDHAF4 SEMA4D SEPTIN12 SERP2 SERPINI1 SFR1 SH3GL3 SIRPD SKAP2 SLC25A2 SLC25A30 SLC26A8 SLC44A2 SLC5A1 SLC9A2 SLC9A5 SLCO3A1 SLCO6A1 SLPI SMARCA2 SMCP SMIM22 SMKR1 SNAP91 SNRPG SNX11 SNX16 SOFU1 SORBS3 SORL1 SOS1 SOX30 SOX6 SPACA3 SPACA7 SPACDR SPAG17 SPAM1 SPANXB1 SPANXN5 SPATA16 SPATA18 SPATA19 SPATA20 SPATA24 SPATA3 SPATA31A1 SPATA31C1 SPATA31F1 SPATA31F3 SPATA31G1 SPATA32 SPATA33 SPATA4 SPATA6L SPEM1 SPEM2 SPMAP1 SPMIP2 SPMIP3 SPMIP5 SPMIP6 SPMIP7 SPMIP9 SPO11 SPPL2C SPTLC2 SPZ1 SRGAP2 SRPK2 SSMEM1 SSX2IP ST6GALNAC2 STAG3 STARD10 STARD6 STAT1 STAT4 STK39 STPG1 STPG4 STRIP2 STX7 STX8 STXBP1 SUFU SUN3 SUN5 SUSD2 SWT1 SYCP1 SYCP2L SYNGR4 TACSTD2 TAF13 TBATA TBL1XR1 TBPL1 TCF7L2 TEKT2 TEKT3 TEKT5 TENT5C TEX13D TEX2 TEX26 TEX29 TEX35 TEX36 TEX38 TEX44 TEX47 TEX51 TEX53 TEX55 TFDP2 TIGD2 TIMD4 TIPE3 TLE1 TLE3 TLE4 TMBIM1 TMC7 TMCO2 TMCO5A TMEM115 TMEM123 TMEM131L TMEM144 TMEM14A TMEM190 TMEM210 TMEM225 TMEM225B TMEM239 TMEM247 TMEM270 TMEM31 TMIGD3 TNP1 TNP2 TP53I3 TP53TG5 TRERF1 TRIM36 TRIM42 TRIM69 TSACC TSBP1 TSC22D3 TSGA13 TSKS TSPAN16 TSSK4 TSSK6 TTC21B TTC23L TTLL5 TXNDC15 TXNDC2 UBALD2 UBE2A UBL4B UBQLN3 UBQLNL UBTD2 UBTF UGT1A1 ULK4 UQCRC2 USP2 USP44 USP51 USP6 VPS25 VPS35L VWA3B WBP2NL WDR87 WHAMM YBX2 ZBBX ZBTB14 ZBTB24 ZC2HC1B ZC2HC1C ZC3H11D ZCWPW1 ZDHHC19 ZFP36 ZFP36L1 ZGRF1 ZMYM3 ZNF148 ZNF165 ZNF233 ZNF385D ZNF487 ZNF57 ZNF578 ZNF677 ZNF683 ZNF699 ZNF724 ZNF91 ZSCAN25 ZSWIM2
Column: mmc3.xlsx-A_Comp_S_vs_T--Symbol

Genes (654): A2M AADAT ABCA1 ABCG2 ABI1 ABI3 ACSL4 ACVR1 ADAM10 ADAM23 ADAMTS6 ADGRA3 ADGRG2 ADGRL3 ADGRV1 AFF1 AFF3 AGA AGGF1 AGL AHR AK5 AK8 AKAP9 AKT3 AKTIP ALS2 ANKRA2 ANKRD27 ANKRD37 ANOS1 ANXA7 AP1AR AP5B1 APC APLF APOO APOOL AREL1 ARHGAP10 ARHGAP12 ARID4A ARID5B ARL5A ARL6IP5 ARMH4 ARRDC3 ARRDC4 ASB9 ASNSD1 ASPH ASXL3 ATG5 ATIC ATP10D ATP1B2 ATP6V1C1 ATRNL1 ATXN3 BANK1 BARD1 BASP1 BBX BCL2 BEND4 BIRC2 BLMH BMP5 BMP6 BMPR1A BRINP1 BRMS1L BROX C15orf61 C1GALT1 C1QBP C1orf21 C2CD4C CACNA2D1 CADPS2 CALHM1 CAMK1D CAMK2D CAMK2N1 CAP2 CAPRIN2 CARMIL1 CASP4 CASZ1 CCDC148 CCDC160 CCDC6 CCNB1 CCNI CD226 CD300LF CD33 CD3D CD47 CDC37L1 CDC5L CDCA7L CDH2 CDIN1 CDK17 CDYL2 CEBPD CECR2 CEP112 CEP295 CEP68 CERS6 CHAMP1 CHD6 CHM CLASP2 CLIP1 CMBL CMC4 COBLL1 COX11 CRIM1 CRISPLD1 CRTAP CSNK1G3 CTSO CUL4A CUL4B CWF19L2 CXCL9 CXCR2 CXXC4 CYP4A22 CYRIA CYSLTR1 DARS1 DCLK2 DCTN6 DCUN1D4 DDX43 DEFB118 DENND11 DENND5A DEPDC4 DHCR7 DHRS2 DIAPH2 DLG1 DNTTIP2 DOCK10 DOCK11 DOCK5 DOCK8 DPPA4 DPYSL2 DRAM2 DSC2 DSG2 DSP DUSP6 DYRK1A E2F6 EBF3 ECPAS EEIG2 EFEMP1 EFHC2 EGLN1 EIF2AK2 EIF2AK4 EIF4E3 ELAVL2 ELK3 ELOVL4 EN1 ENAH ENPEP ENPP1 EPB41L4A EPHA1 EPHB2 ERBB4 ERCC6L2 ERICH5 ERO1A ETAA1 EVC EVI5 F8 FAM117B FAM133A FAM161B FAM199X FAM78B FARP1 FASTKD3 FAT1 FAXC FBLN5 FBP1 FCHSD2 FERMT2 FGF9 FGFR2 FHOD3 FMR1 FN1 FNBP1L FOXA1 FOXC1 FREM2 FRRS1 FST FUNDC1 GAB1 GABRA3 GABRR1 GAD2 GALNT1 GAN GBP2 GBP5 GCC2 GCNT4 GEN1 GFRA1 GJD2 GLB1 GLS GNAQ GNG4 GOLIM4 GPM6B GPR27 GREB1L GTF3A GXYLT2 H6PD HACD4 HCRT HEATR5B HEBP2 HECW2 HELB HES1 HESX1 HEXB HEY1 HIPK2 HLF HNF1B HOXD9 HPS3 HSF2 HSPA4 HSPA6 HSPB1 ID3 IFI16 IGF2BP3 IGFBP6 IL13RA1 IL17RD IL18 IL1R1 INSM1 INTS13 INTS6L ITGAV ITPR2 JARID2 KANSL1 KAT2B KCNA2 KCNAB1 KCND2 KCTD2 KDM1B KIF13A KIF3A KLF12 KMT2C KPLCE KRR1 L1TD1 LAMA1 LAMP2 LANCL2 LARP7 LCA5 LCE1C LCE2D LCLAT1 LCOR LDHB LGALS3 LGALSL LIMCH1 LMO4 LPIN2 LRCH1 LRCH2 LRFN3 LRIG1 LRIG3 LRRC40 LSM1 LTBP1 LUZP4 LXN MAGEB2 MAL2 MANEA MAP3K4 MAP3K5 MAP7D3 MAPKAPK2 MB21D2 MBD5 MBNL1 MCF2 MCUR1 ME2 MEF2C METRNL METTL8 METTL9 MFHAS1 MGAT4A MILR1 MIMS1 MIS18BP1 MIXL1 MLLT3 MOB1B MPP7 MRPL1 MRPS5 MS4A3 MSRB2 MTHFD1L MTUS1 MTUS2 MYB MYO1E MYO5C MYO6 MYOZ1 NAB1 NAPG NBN NDRG2 NDUFA1 NDUFAF8 NEDD1 NEDD4L NEK1 NETO1 NFIA NFIB NFIL3 NFKB1 NFKBIA NFKBIZ NFYB NIN NKRF NKX6-2 NOG NPAS2 NRCAM NRP1 NUDT11 NUS1 OCRL OFD1 OPA1 OR6C3 OR6C75 OR8D4 OSBPL3 OSBPL6 OSTF1 P2RY1 PABIR2 PADI4 PAG1 PAGE2 PAGE2B PARD3 PARP4 PARPBP PBX1 PCDH19 PCLO PCMTD1 PCNX2 PDCD5 PDE4DIP PDGFD PDLIM1 PFDN1 PGBD5 PGM2 PHACTR2 PHF6 PIK3CA PIP4P2 PIWIL2 PIWIL4 PKD2 PLAC8 PLS3 POGZ PON3 PPA2 PPARG PPFIBP1 PPP1R9A PPP3R1 PPP4R3C PRDM1 PRDM14 PREX2 PRKACB PRKCA PRKG2 PRPF39 PRR11 PRSS57 PSIP1 PSTK PTGFRN PTPN11 PTPN14 PTPN2 PTPRG PTPRJ PYCARD PYGL QDPR QRFPR R3HDM1 RAB8B RALA RAP1B RAP1GDS1 RARS1 RASEF RASGEF1A RASSF9 RBAK RBBP9 RBM24 RBM25 RBMS1 RBMX RBMX2 RBP4 RDX RECQL REPS2 RESF1 REV3L RFPL4B RGS10 RGS2 RGS7 RHOXF1 RIGI RMDN2 RMP64 RNASEH2B RNF113A RNF128 RNF13 RNF130 RNF207 ROCK1 RPGR RPL22L1 RPS19 RPS4X RPS4Y2 RPS6KA3 RRAGB RSF1 RTN4IP1 RUNX1 RUNX3 RYK S100A10 S100A11 S100A13 SACS SAGE1 SALL1 SALL3 SAMHD1 SASH1 SATB1 SCARB2 SCG3 SCGB1D2 SDC2 SDR16C5 SECISBP2L SELENOP SEMA3C SEMA6D SERPING1 SERPINI1 SH2D4A SH3BGRL SH3D19 SH3GL2 SIPA1L2 SIRPA SLC25A30 SLC2A3 SLC43A3 SLC9A7 SLIT2 SMAD3 SMAD4 SMAD6 SMAD9 SMARCA1 SMIM10L1 SMYD2 SNAI2 SNN SNX5 SOBP SOS1 SOX4 SP3 SPAST SPTSSA SQOR SRD5A3 SREK1 SRP72 SSBP2 ST3GAL4 STMN2 STX12 STX3 STX7 STXBP3 SUMO1 SWAP70 SYCP2L SYNE2 SYTL2 TAB3 TAC1 TACC2 TACSTD2 TAF1D TAF4B TAF7L TARBP1 TAS2R42 TATDN1 TBC1D7 TBL1X TBX18 TCEANC TCF4 TCF7L2 TCP11L2 TDRD1 TEC TENT4A TET2 THRA TIAM1 TIMM8A TJP1 TLK1 TLK2 TMEM123 TMEM14A TMEM14C TMEM171 TMEM238 TMEM245 TMLHE TMSB15A TNFSF8 TP63 TPM2 TPM4 TRERF1 TRPS1 TRUB1 TSHZ3 TTC13 TTC39C TVP23A TWF1 TXNDC16 TXNDC17 TXNIP TYW3 UBE2E1 UBE2Q1 UBLCP1 UGCG USP16 USP45 USP9Y UTP20 UTRN UTY UXS1 VAV3 VCAM1 VIM VSIG10L2 VSTM2A WASHC2A WASHC2C WASHC5 WDR43 WDR72 WRN XRCC4 YAP1 YARS2 YEATS2 YPEL2 YWHAB ZBTB11 ZBTB14 ZBTB33 ZC3H13 ZDHHC2 ZDHHC20 ZEB2 ZFP69 ZMYND8 ZNF227 ZNF236 ZNF267 ZNF354B ZNF507 ZNF518B ZNF521 ZNF532 ZNF558 ZNF644 ZNF93
Column: mmc3.xlsx-B_List_of_genes_in_THY1_T-Symbol

Genes (491): ACTN1 AEBP2 AFF1 AFF3 AHCTF1 ALYREF ANKAR ANKEF1 ANKLE2 ANKRA2 ANKRD10 ANKRD45 ANKRD53 ANKRD61 ANKRD7 APBB1 ARHGAP35 ARID1A ARID3A ARID4A ARID5B ASB15 ASB9 ASZ1 ATF4 ATF6 ATF6B ATN1 BARD1 BARHL1 BASP1 BAZ1B BBX BCL6 BCLAF1 BCOR BLZF1 BNC1 BRCA1 BRCA2 BRD7 BRD8 C1QBP CALR CAND1 CARF CASP8AP2 CBX1 CBX5 CCDC62 CCNE1 CDC5L CDKN2C CDKN2D CEBPD CEP290 CERS3 CERS6 CKAP5 CLPB CNTRL COPS5 CREB3 CREB3L2 CREB3L4 CREBRF CREM CSRNP1 CTCFL CTNNB1 CUX1 CYLD DACH1 DAP DAXX DDIT3 DDX20 DEK DEPDC1 DMRT1 DMRTB1 DMRTC2 DMTF1 DNAJB1 DNAJC1 DPF2 DR1 E2F6 E2F8 EBF3 EGR1 EGR3 EID1 ELF4 ELK3 ELL ELL2 ELL3 ELOA2 EN1 EP300 ESX1 ETV1 ETV3 FANK1 FBXO15 FHL5 FLI1 FOSB FOXA1 FOXC1 FOXD1 FOXG1 FOXJ2 FOXK1 FOXM1 FOXN2 FOXN3 FOXN4 FOXP1 FUBP1 FUBP3 GATAD2A GATAD2B GMNN GPANK1 GRIP1 GTF2B GTF2E1 GTF2E2 GTF2F1 GTF2H4 GTF3A GTF3C1 GTF3C3 HCFC1 HCFC2 HDAC1 HDAC11 HDAC2 HDAC6 HES1 HESX1 HEXIM2 HEY1 HIF1A HIVEP2 HLF HLTF HMG20A HMGA1 HMGB2 HNF1B HNF4G HNRNPD HNRNPK HOXC5 HOXC9 HOXD9 HSF1 HSF2 HTATSF1 HTT HUWE1 ID3 IER2 IFI16 ILF2 ILF3 INSM1 INSM2 JADE1 JARID2 KAT2B KDM5B KIDINS220 KLF12 KLF17 KLF4 KLF9 KMT2A KMT2C LCOR LCORL LMO4 LRCH4 LRRC63 MAFF MAML1 MBD1 MDM2 MECOM MECP2 MED12 MED14 MED15 MED16 MED17 MED20 MED23 MED4 MED7 MEF2C MEN1 MGA MIDEAS MIS18BP1 MIXL1 MLLT10 MLLT3 MNT MTA1 MTA2 MTF2 MXD1 MXI1 MYB MYBBP1A MYBL1 MYEF2 MYT1L NAA15 NAB1 NACA NACC1 NCOA2 NCOA3 NEO1 NFAT5 NFE2L1 NFE2L2 NFIA NFIB NFIL3 NFIX NFKB1 NFKBIA NFKBIB NFKBIZ NFYB NIPBL NKAP NKRF NKX6-2 NOLC1 NONO NPAS2 NR2C1 NRARP NRBF2 NSD1 ONECUT2 OSTF1 PAX6 PBX1 PBXIP1 PCBD1 PCGF6 PDLIM1 PFDN1 PHB1 PHB2 PHF12 PHF20 PHF6 PIAS3 PIAS4 PKNOX1 POLR1H POLR2I POLR3K POU5F2 PRDM1 PRDM14 PROX1 PSIP1 PSMC3IP PSMC5 PSMG4 PSPC1 PTTG1 PYCARD RAD21 RAI14 RALY RBAK RBBP7 RBL1 RBM39 RBPJ RCOR1 REL REST RFC1 RFX2 RFX3 RFX4 RFXAP RHOXF1 RING1 RNF114 RNF2 RNF4 RNF6 RSF1 RUNX1 RUNX3 RUVBL1 RUVBL2 SALL1 SALL3 SAP30 SARNP SATB1 SCML1 SCML2 SF1 SFMBT1 SFPQ SFR1 SHPRH SIRT1 SLF1 SMAD3 SMAD4 SMAD6 SMAD9 SMARCA1 SMARCA2 SMARCC2 SNAI2 SNCAIP SOX30 SOX4 SOX6 SP110 SP3 SP4 SPZ1 SQSTM1 SRCAP SREBF1 SSBP2 SSX1 STAG1 STAG2 STAT1 STAT2 STAT4 STAT5B STRN3 SUDS3 SUFU SUPT16H SUPT6H SUV39H2 TADA2A TAF11 TAF12 TAF13 TAF2 TAF4 TAF4B TAF5 TAF7 TAF7L TAF9 TAF9B TARBP1 TBL1X TBL1XR1 TBPL1 TBX18 TCERG1 TCF25 TCF4 TCF7L2 TCL1A TCP10L TEAD2 TERF1 TFAM TFCP2 TFDP1 TFDP2 TGIF2LY THAP11 THAP2 THAP7 THRAP3 TLE1 TLE4 TMF1 TOB1 TP53 TP53BP1 TP63 TRERF1 TRIM24 TRIP11 TRIP13 TRIP4 TRPS1 TSC22D3 TSHZ3 UBP1 UBTF USF2 WBP2 WDHD1 XBP1 YAP1 YEATS2 YEATS4 YWHAH YY1 YY2 ZBED5 ZBED6 ZBTB11 ZBTB14 ZBTB17 ZBTB24 ZBTB32 ZBTB33 ZBTB45 ZBTB48 ZDHHC13 ZEB2 ZFHX2 ZFHX4 ZFP36 ZFP36L1 ZFP69 ZFP91 ZFX ZHX3 ZIM2 ZKSCAN4 ZKSCAN5 ZKSCAN7 ZMYND8 ZNF121 ZNF148 ZNF165 ZNF19 ZNF212 ZNF227 ZNF232 ZNF233 ZNF236 ZNF239 ZNF256 ZNF266 ZNF267 ZNF275 ZNF280B ZNF280C ZNF281 ZNF300 ZNF326 ZNF345 ZNF397 ZNF433 ZNF467 ZNF485 ZNF496 ZNF507 ZNF521 ZNF532 ZNF541 ZNF546 ZNF558 ZNF559 ZNF563 ZNF565 ZNF569 ZNF570 ZNF585A ZNF644 ZNF655 ZNF672 ZNF689 ZNF692 ZNF705A ZNF711 ZNF782 ZNF91 ZNF93 ZNFX1 ZXDC
Column: mmc3.xlsx-C_List_of_TR_492-Symbol

Genes (109): AFF1 AFF3 ANKRA2 ARID4A ARID5B ASB9 BARD1 BASP1 BBX C1QBP CDC5L CEBPD CERS6 E2F6 EBF3 EIF4E3 ELK3 EN1 FMR1 FOXA1 FOXC1 GTF3A HES1 HESX1 HEY1 HLF HNF1B HOXD9 HSF2 ID3 IFI16 IGF2BP3 INSM1 JARID2 KAT2B KLF12 KMT2C LCOR LMO4 MEF2C MIS18BP1 MIXL1 MLLT3 MYB NAB1 NFIA NFIB NFIL3 NFKB1 NFKBIA NFKBIZ NFYB NKRF NKX6-2 NPAS2 OSTF1 PBX1 PDLIM1 PFDN1 PHF6 PRDM1 PRDM14 PSIP1 PYCARD RBAK RHOXF1 RSF1 RUNX1 RUNX3 SALL1 SALL3 SATB1 SMAD3 SMAD4 SMAD6 SMAD9 SMARCA1 SNAI2 SOX4 SP3 SSBP2 TAF4B TAF7L TARBP1 TBL1X TBX18 TCF4 TCF7L2 TP63 TRERF1 TRPS1 TSHZ3 YAP1 YEATS2 ZBTB11 ZBTB14 ZBTB33 ZEB2 ZFP69 ZMYND8 ZNF227 ZNF236 ZNF267 ZNF507 ZNF521 ZNF532 ZNF558 ZNF644 ZNF93
Column: mmc3.xlsx-C_List_of_TR_in_THY1_T-Symbol

Paper: PMC9023810 (part 3 of 3)
